Paper: PMC4482623 (part 16 of 41)
Source: Rummagene, which extracts columns of genes from supplementary tables. Genes are given as human symbols even where the study used another organism, and not in the table's order.

Column: pone.0130743.s008.xls-Top_25-Unnamed_7
Genes (1625): AATF ABCF1 ABCG2 ABRAXAS2 ABT1 ABTB1 ACIN1 ACLY ACTL6A ACTL6B ADAM10 ADD1 ADRM1 AEBP2 AFDN AGFG1 AGO2 AHCTF1 AICDA AIFM1 AIMP1 AIMP2 AIP AKAP8 AKT2 AKT3 ALDH3A2 ALG2 ALOX5 ALX4 ALYREF AMFR ANAPC1 ANAPC10 ANAPC11 ANAPC13 ANAPC2 ANAPC4 ANAPC5 ANAPC7 ANKRD17 ANLN ANP32A ANP32B ANP32E ANXA5 AP2A2 AP3B2 APAF1 APBB1 APBB2 APEX1 APLF APLP2 APRT AQR AR ARFGAP2 ARID1A ARID1B ARID3B ARID4B ARIH2 ARL2 ASCC3 ASCL1 ASCL3 ASF1A ASH2L ASPM ASRGL1 ASXL1 ATAD2 ATAD5 ATF2 ATF3 ATF4 ATF6 ATM ATP1A3 ATP6V0A1 ATP6V0D1 ATR ATRX ATXN2 ATXN2L ATXN3 AURKA AXIN1 BACH1 BAG1 BAP1 BARD1 BARX2 BAX BAZ1A BAZ1B BCAS2 BCL10 BCL11B BCL2 BCL6 BCLAF1 BCOR BECN1 BIN1 BIRC3 BIRC5 BLM BLZF1 BMAL1 BMI1 BMP2K BOP1 BPTF BRAF BRCA1 BRCA2 BRD2 BRD3 BRD4 BRD7 BRD8 BRIP1 BRMS1 BRPF1 BTBD10 BTF3 BTRC BUB1 BUB1B BUB3 BYSL C1QBP CABIN1 CACYBP CAD CAMK1 CAMK2D CAND1 CAPN2 CAPZB CARM1 CASP3 CASP8 CBL CBLB CBR1 CBX1 CBX2 CBX4 CBX5 CBX7 CBX8 CBY1 CCAR1 CCNA1 CCNA2 CCNB1 CCNC CCND1 CCND2 CCND3 CCNE1 CCNG1 CCNH CCNT1 CCS CD2BP2 CDC16 CDC20 CDC23 CDC27 CDC40 CDC5L CDC6 CDC7 CDCA5 CDCA8 CDK5 CDK5R1 CDK6 CDK8 CDK9 CDKN1B CDT1 CDX1 CDX2 CDX4 CEBPA CEBPB CEBPG CEBPZ CEP290 CEP97 CETN2 CFL1 CHAF1A CHAF1B CHD1 CHD1L CHD3 CHD4 CHD5 CHD7 CHD8 CHEK1 CHFR CHMP1A CHMP5 CHRAC1 CHUK CIRSR CITED2 CLIP1 CLOCK CLP1 CLPX CLSPN CLSTN1 CNBP CNOT2 CNOT3 CNOT6L CNOT7 CNOT8 CNOT9 COG5 COPS2 COPS3 COPS4 COPS5 COPS6 COPS7A COPS7B COPS8 COTL1 COX4I1 CPS1 CPSF1 CPSF2 CPSF3 CPSF6 CRBN CREB1 CREBBP CRNKL1 CRY1 CRY2 CSE1L CSNK1A1 CSNK1D CSNK1E CSNK2A1 CSNK2A2 CSNK2B CSTF3 CTBP1 CTBP2 CTCF CTNNBIP1 CTNNBL1 CTR9 CUL3 CUL4B CUL5 CWC15 CXXC1 CXXC5 DAP3 DAXX DBP DCAF1 DCP2 DCTN1 DCTN2 DCTN4 DCTN5 DCTN6 DDB1 DDB2 DDX1 DDX17 DDX18 DDX19A DDX20 DDX21 DDX24 DDX27 DDX39A DDX4 DDX41 DDX42 DDX46 DDX47 DDX5 DDX52 DDX54 DDX56 DEAF1 DEK DFFA DFFB DGCR8 DGKZ DHRS4 DHX15 DHX35 DHX38 DHX9 DIDO1 DIMT1 DIS3 DKC1 DLD DLG1 DLST DLX1 DLX2 DLX5 DMAP1 DNAJA2 DNAJA3 DNAJB11 DNAJB6 DNAJC1 DNAJC2 DNAJC7 DNMT1 DNMT3A DNMT3B DNMT3L DNTTIP1 DPF2 DPY30 DR1 DRG1 DSN1 DTL DUSP1 DUSP3 DUT DYNC1I2 E2F1 E2F2 E2F4 E2F6 EAPP EBNA1BP2 ECD ECSIT EDC4 EED EEF1A1 EEF1A2 EEF1D EFTUD2 EGFR EGLN1 EGLN3 EGR1 EGR2 EHMT1 EHMT2 EID1 EIF2B5 EIF2S1 EIF3A EIF3E EIF3G EIF3K EIF3L EIF4ENIF1 EIF5A EIF5A2 EIF6 ELL ELOA ELOB ELOC ELP1 ELP3 EME1 EMG1 EMX1 ENY2 EP300 EP400 EPC1 EPC2 EPM2A EPN1 EPS15L1 ERBB2 ERCC3 ERCC8 ESD ESR1 ESRRA ESRRB ETS2 EWSR1 EXOSC10 EXOSC4 EXOSC5 EXOSC6 EXOSC7 EYA1 EZH1 EZH2 FAF1 FANCD2 FANCI FANCL FBL FBXL3 FBXO11 FBXO3 FBXO32 FBXO5 FBXW7 FCF1 FCHO2 FEM1B FEN1 FER FERMT2 FIZ1 FLII FLNA FLT1 FOS FOSB FOXA1 FOXH1 FOXO1 FOXO3 FOXP1 FOXP3 FOXQ1 FRG1 FTSJ3 FUS FXR1 FYN FYRD1 FZR1 G3BP1 GADD45A GADD45B GADD45GIP1 GAR1 GATA1 GATA3 GATA4 GATA6 GATAD2A GATAD2B GBP2 GCH1 GEMIN7 GET3 GFI1B GHR GINS1 GINS4 GLI1 GLI2 GLI3 GMCL1 GMNN GNB5 GNL2 GNL3 GNL3L GOLPH3 GPBP1 GPS1 GRAP2 GRB2 GRHL2 GRM1 GSC GSK3B GTF2A1 GTF2B GTF2E1 GTF2E2 GTF2F1 GTF2F2 GTF2H1 GTF2H2 GTF2H3 GTF3C1 GTF3C3 GTF3C5 GTPBP4 H1-2 H1-4 H2AC20 H2AC21 H2AC25 H2AX H2AZ1 HADHA HAND1 HAND2 HCFC1 HDAC1 HDAC10 HDAC2 HDAC3 HDAC5 HDAC7 HDAC9 HDLBP HEATR1 HELLS HELZ HERC2 HES1 HES6 HHEX HIF1A HIP1 HIPK2 HIRA HIRIP3 HLF HLTF HMBS HMG20A HMGA2 HMGB2 HNF1A HNF1B HNF4A HNRNPA0 HNRNPA1 HNRNPAB HNRNPF HNRNPH2 HNRNPK HNRNPL HNRNPM HNRNPU HNRNPUL1 HNRNPUL2 HOPX HORMAD1 HOXA1 HOXA6 HOXA9 HOXB13 HOXB8 HOXC4 HOXD13 HP1BP3 HSBP1 HSF1 HSF2 HSPA1B HSPA2 HSPA4 HSPA8 HSPA9 HSPB1 HUWE1 IARS1 IBTK ID1 ID2 ID3 IDH3G IFRD1 IGF2BP1 IGF2BP2 IGHMBP2 IK IKBKB IKBKG IKZF1 IKZF3 ILF2 ILF3 IMP3 IMP4 IMPA1 IMPDH2 INCENP ING1 ING3 ING4 INO80 INTS1 INTS10 INTS3 INTS4 INTS6 INTS7 INTS8 INVS IPO4 IPO5 IPO7 IPO9 IRAK1 IRF1 IRF5 IRF7 IRF8 IRF9 ISG20L2 ISL1 ISL2 ITCH ITPR1 JAK2 JARID2 JDP2 JMJD1C JUNB KANK1 KAT2A KAT2B KAT5 KAT8 KCTD10 KDM2B KDM6A KEAP1 KHSRP KIF23 KIF4A KIN KIT KLF10 KLF13 KLF4 KLF5 KLF6 KNL1 KNTC1 KPNA1 KPNA3 KPNA4 KPNA6 KPNB1 KRR1 KRT8 L3MBTL2 LARP7 LAS1L LBR LDB1 LDB2 LEF1 LEMD3 LEO1 LGALS3 LHX2 LHX4 LHX9 LIG1 LIG3 LIG4 LIMK1 LIN54 LIN9 LMNA LMNB1 LMO1 LMO4 LMX1A LMX1B LONP2 LPIN1 LRPPRC LRRC59 LSM2 LSM4 LTV1 LUC7L LUC7L2 LUC7L3 LYAR LYN MAD2L2 MAEL MAFB MAFK MAGOH MAK16 MALT1 MAN1A2 MAP2K1 MAP2K4 MAP2K7 MAP3K2 MAP3K7 MAPK1 MAPK10 MAPK14 MAPK6 MAPKAPK2 MAPT MARK2 MASTL MATR3 MAX MBD2 MBD3 MBIP MBP MBTD1 MCL1 MCM10 MCM2 MCM3 MCM4 MCM5 MCM6 MCM7 MCRS1 MDC1 MDH2 MDM2 MDM4 MDN1 MECP2 MECR MED1 MED13 MED13L MED14 MED15 MED16 MED17 MED18 MED19 MED20 MED21 MED22 MED23 MED24 MED25 MED27 MED29 MED30 MED31 MED4 MED6 MED7 MED8 MEF2A MEF2C MEF2D MEIS1 MEIS2 MEN1 MEOX1 METTL3 MGA MGRN1 MGST3 MIB1 MIS12 MITF MIXL1 MKI67 MLLT10 MLLT3 MLXIPL MMS19 MNT MORC3 MORF4L1 MPHOSPH10 MRE11 MRFAP1 MRTO4 MSH2 MSH3 MSH6 MSL3 MSX1 MSX2 MTA1 MTA2 MTAP MTDH MTF1 MTF2 MTPAP MTREX MUC1 MUL1 MUS81 MUTYH MVP MXD1 MXI1 MYB MYBBP1A MYBL1 MYC MYCBP MYCBP2 MYH9 MYO6 MYOD1 MYOF MYSM1 NACA NACC1 NANOG NAP1L1 NASP NAT10 NBN NCAPD2 NCAPD3 NCAPH NCAPH2 NCDN NCK1 NCOA1 NCOA2 NCOA3 NCOA6 NCOR1 NCOR2 NDC80 NEDD4 NEDD4L NEK2 NEK9 NEUROD1 NEUROG1 NEUROG2 NF1 NF2 NFATC1 NFATC2IP NFE2 NFKB1 NFKB2 NFKBIA NFKBIB NFKBIZ NFRKB NFX1 NFYA NFYC NGFR NGLY1 NHLRC1 NHP2 NIFK NIPBL NKAP NKX2-5 NKX3-2 NOC3L NOC4L NOL10 NOL11 NOL12 NOL6 NOM1 NONO NOP10 NOP14 NOP2 NOP53 NOP58 NOSIP NR0B1 NR0B2 NR1H3 NR1H4 NR1I2 NR3C2 NR5A2 NR6A1 NRBF2 NRF1 NRIP1 NRM NSD2 NSFL1C NSL1 NSMCE1 NSMCE2 NSMCE3 NUB1 NUCLEOLIN NUDC NUF2 NUMA1 NUMB NUP107 NUP133 NUP153 NUP155 NUP160 NUP188 NUP214 NUP37 NUP42 NUP43 NUP62 NUP85 NUP88 NUP93 NUP98 NUPR1 NUSAP1 NVL NXF1 NXF2 NXN NXT1 OAS3 OASL OGA OGT OLA1 OLIG2 OTX2 PABPC1 PABPC4 PAF1 PAFAH1B2 PAK1IP1 PARD6A PARK7 PARP1 PARP2 PATL1 PATZ1 PAX3 PAX5 PAX6 PAX9 PAXIP1 PBRM1 PBX1 PBX2 PBX3 PCBD1 PCBD2 PCBP1 PCGF1 PCGF2 PCGF5 PCGF6 PCIF1 PCM1 PCNA PDCD11 PDCD4 PDCD6 PDGFRB PDPK1 PDS5A PDS5B PDX1 PELI1 PELO PELP1 PER1 PER3 PES1 PEX1 PEX19 PFDN5 PFN1 PGAM2 PGR PHB2 PHC1 PHC2 PHF10 PHF12 PHF2 PHF20 PHF5A PHIP PIAS1 PIAS2 PICALM PIK3R1 PIN1 PITX1 PKM PKN2 PKNOX1 PKNOX2 PLA2G4A PLCB4 PLCG1 PLK1 PLK4 PLRG1 PLSCR1 PML PNN PNO1 POGZ POLA1 POLB POLD1 POLD2 POLD3 POLDIP3 POLE POLE3 POLH POLI POLK POLR1A POLR1B POLR1E POLR2A POLR2B POLR2C POLR2D POLR2E POLR2G POLR2H POLR2I POLR2J POLR3E POLR3F POP1 POU2F1 POU4F2 PPAN PPARA PPARD PPARGC1A PPID PPIE PPIG PPIH PPIL1 PPIL2 PPP1CA PPP1CB PPP1CC PPP1R10 PPP1R13B PPP1R7 PPP1R9B PPP2CB PPP2R5A PPP3CA PPP5C PRC1 PRDM1 PRDM16 PRDX5 PREB PRKAA1 PRKAB1 PRKAG1 PRKCD PRKCI PRKCZ PRKDC PRMT1 PRMT5 PRMT7 PROP1 PRP4K PRPF19 PRPF3 PRPF31 PRPF4 PRPF40A PRPF6 PRPF8 PRUNE1 PSIP1 PSMA1 PSMA2 PSMA5 PSMA6 PSMA7 PSMB1 PSMB2 PSMB3 PSMB4 PSMB5 PSMB6 PSMC1 PSMC2 PSMC3 PSMC4 PSMC5 PSMC6 PSMD10 PSMD9 PSME3 PSMG2 PTBP2 PTEN PTGES3 PTK2 PTPA PTPN6 PUF60 PURA PUS1 PWP1 PWP2 PYGO1 RAB3GAP1 RAC2 RACGAP1 RACK1 RAD18 RAD21 RAD23B RAD50 RAD51 RAE1 RAG1 RAN RANBP10 RANBP2 RANBP9 RANGAP1 RARA RARS1 RASSF1 RB1 RBBP4 RBBP7 RBL1 RBL2 RBM10 RBM14 RBM17 RBM19 RBM28 RBM34 RBM39 RBM5 RBMX RCBTB1 RCC2 RCHY1 RCL1 RCOR1 RCOR2 RECQL4 RELA RELB RERE REST REV1 REXO4 RFC1 RFC2 RFC3 RFC4 RFC5 RFX3 RFX4 RGS12 RGS3 RGS7 RHEB RHOA RIF1 RING1 RMI1 RMI2 RNF10 RNF11 RNF111 RNF14 RNF2 RNF25 RNF4 RNF7 RNPC3 ROGDI RORC RPA1 RPA2 RPA3 RPL10 RPL23 RPL3 RPL5 RPL6 RPL9 RPLP0 RPN2 RPS10 RPS14 RPS24 RPS25 RPS27 RPS3A RPS6KA3 RPS6KA5 RPS6KB1 RPS7 RPS9 RRM2 RRN3 RRP12 RRP15 RRP9 RRS1 RSL1D1 RSRC1 RUFY2 RUNX1 RUNX2 RUVBL1 RUVBL2 RXRA RXRG RYBP RYK SAE1 SALL1 SALL3 SALL4 SAP130 SAP30BP SART1 SATB2 SCMH1 SEC13 SEH1L SENP2 SENP6 SERBP1 SERTAD1 SERTAD2 SET SETDB1 SETX SF1 SF3A1 SF3A3 SF3B1 SF3B2 SF3B3 SF3B4 SF3B5 SFN SFPQ SGF29 SGO2 SH2B1 SHC1 SHH SHOC2 SHPRH SIAH2 SIN3A SIN3B SIRT1 SIRT2 SIRT6 SIRT7 SIX1 SIX3 SIX6 SKI SKIC8 SKIL SKP2 SLC25A10 SLC25A22 SLF1 SLTM SLU7 SMAD1 SMAD2 SMAD4 SMAD5 SMAD6 SMAD7 SMAD9 SMARCA1 SMARCA2 SMARCA4 SMARCAD1 SMARCB1 SMARCC1 SMARCC2 SMARCD1 SMARCD3 SMARCE1 SMC1A SMC1B SMC2 SMC3 SMC4 SMC5 SMC6 SMN1 SMU1 SMURF1 SMYD1 SMYD2 SMYD3 SNAI1 SNAI2 SNAP23 SNAP29 SNAPC5 SNAPIN SND1 SNRNP200 SNRNP27 SNRNP40 SNRNP70 SNRPA SNRPA1 SNRPB SNRPB2 SNRPC SNRPD1 SNRPD2 SNRPD3 SNRPF SNRPG SNW1 SNX6 SOCS1 SOCS7 SOD1 SORBS1 SOX10 SOX15 SOX2 SOX8 SOX9 SP1 SP3 SP7 SPARC SPC24 SPC25 SPEN SPI1 SPOP SQSTM1 SRA1 SRC SREBF1 SRF SRFBP1 SRP19 SRP68 SRP72 SRRM1 SRRM2 SRRT SRY SS18L1 SSB SSBP2 SSBP3 SSRP1 STAG1 STAG2 STAM2 STAT1 STAT2 STAT3 STAT5A STAT5B STIP1 STK3 STK38 STK38L STK39 STRAP STUB1 SUB1 SUDS3 SUFU SUGT1 SUMO1 SUMO2 SUMO3 SUPT16H SUPT5H SUPT6H SUZ12 SVIL SYF2 SYMPK SYNCRIP SYVN1 TAF1 TAF10 TAF13 TAF1A TAF1B TAF1C TAF3 TAF5 TAF6 TAF7 TAF9 TAL1 TARDBP TAX1BP3 TBL1X TBL1XR1 TBL3 TBP TBPL1 TBX21 TBX5 TBX6 TCEA1 TCERG1 TCF12 TCF3 TCF4 TCF7L1 TCF7L2 TDG TDRD3 TEAD1 TEAD2 TEAD3 TELO2 TENT2 TERT TET1 TET2 TEX10 TEX11 TFAM TFDP1 TFIP11 TGIF1 THOC3 THOC5 THOC6 THRA THRAP3 THRB TIAL1 TIMELESS TIMM50 TIPIN TKT TLE1 TLE4 TLE5 TLK1 TLK2 TLX3 TMEM115 TMF1 TMPO TNFAIP3 TNFRSF1A TNK2 TNPO1 TNPO3 TOLLIP TOP1 TOP2A TOP2B TOP3A TOPBP1 TOX4 TP53 TPR TPT1 TPX2 TRAF4 TRIM23 TRIM24 TRIM25 TRIM27 TRIM28 TRIM33 TRIM35 TRIP12 TRIP13 TRIP4 TRRAP TSC2 TSC22D3 TSEN2 TSEN34 TSEN54 TSG101 TSR1 TTN TUBB TUBGCP3 TUBGCP4 TUBGCP5 TUBGCP6 TXNL1 U2AF1 U2AF2 UBA2 UBC UBE2A UBE2B UBE2C UBE2I UBE2N UBE2W UBE2Z UBE3A UBE3C UBE4B UBP1 UBQLN1 UBR4 UBR5 UBTF UCHL3 UCHL5 UFD1 UHMK1 UHRF1 UIMC1 UMPS UNC45A UPF1 URB1 USF1 USP16 USP2 USP39 USP48 USP7 USP8 UTP14A UTP15 UTP18 UTP20 UTP3 UTP6 UXT VDR VEZF1 VHL VLDLR VPS25 VPS36 VPS72 VRK3 WAC WAPL WASL WBP4 WDR12 WDR18 WDR3 WDR33 WDR43 WDR5 WDR75 WDR82 WDTC1 WEE1 WIZ WRNIP1 WTAP WWOX WWP1 WWP2 WWTR1 XAB2 XIAP XPA XPC XPO1 XPO4 XPO5 XPO7 XPOT XRCC1 XRCC5 XRCC6 XRN2 YAF2 YAP1 YBX1 YBX2 YEATS2 YEATS4 YLPM1 YWHAB YY1 ZBTB11 ZBTB16 ZBTB2 ZBTB43 ZC3H15 ZC3HAV1 ZCCHC8 ZEB1 ZEB2 ZFP42 ZFPM1 ZFR ZFTRAF1 ZMYM2 ZMYND11 ZNF219 ZRANB1 ZW10 ZWINT

Column: pone.0130743.s008.xls-Top_25-Unnamed_9
Genes (1591): ABCE1 ABCF2 ABI1 ABL1 ABRAXAS2 ACTA1 ACTB ACTC1 ACTG1 ACTL6A ACTN1 ACTN2 ACTN4 ACTR10 ACTR1A ACTR1B ACVR1 ADCY5 ADD1 ADRM1 AFDN AGAP2 AGO2 AGRN AHI1 AHNAK AIFM1 AKAP12 AKAP8 AKT1 ALB ALDH18A1 ALDOA ALX4 ALYREF AMBRA1 ANAPC1 ANAPC10 ANAPC13 ANAPC16 ANAPC2 ANAPC4 ANAPC5 ANAPC7 ANP32B ANP32E ANXA2 AP1B1 AP2A1 AP2A2 AP2B1 AP2M1 AP3D1 APBB1 APC APEX1 APH1A APH1B APP AR ARF3 ARHGAP1 ARHGAP32 ARHGDIA ARHGDIB ARHGEF2 ARHGEF6 ARHGEF7 ARID1A ARID1B ARRB1 ASAP1 ASCL1 ASH2L ATAD3A ATF2 ATF3 ATF4 ATF7IP ATG16L1 ATG5 ATG7 ATM ATP1A1 ATP5F1A ATP5F1B ATP5F1C ATP6V1A ATR ATRX ATXN2 ATXN3 AURKA AURKB AXIN1 AXIN2 BACH1 BAG1 BAG3 BAP1 BARX2 BAX BCAR1 BCL10 BCL2 BCL2L1 BCL2L11 BCL6 BCL7B BCLAF1 BCOR BCR BECN1 BICDL1 BICDL2 BID BIN1 BIRC2 BIRC3 BMAL1 BMI1 BMPR1B BMPR2 BPTF BRAP BRCA1 BRCA2 BRD7 BRD8 BTBD10 BTK BTRC BUB1 BUB1B BUD13 C1QBP CACYBP CALD1 CALM1 CALR CALU CAMK2A CAND2 CANX CAPZA1 CAPZA2 CAPZB CARM1 CASK CASP3 CASP7 CASP8 CATSPER1 CAV1 CAV3 CBFB CBL CBLB CBX1 CBX2 CBX3 CBX4 CBX5 CBX7 CBX8 CCAR1 CCDC15 CCNA1 CCNA2 CCNB1 CCNB1IP1 CCND1 CCND2 CCND3 CCNE1 CCNG1 CCT2 CCT3 CCT4 CCT5 CCT6A CCT7 CCT8 CD2AP CD3E CD40 CDC16 CDC20 CDC23 CDC26 CDC27 CDC37 CDC40 CDC42 CDC5L CDC6 CDC7 CDC73 CDCA5 CDCA8 CDH1 CDH2 CDK1 CDK2 CDK4 CDK5 CDK6 CDK9 CDKN1A CDKN1B CDKN2A CDX1 CDX2 CEBPA CEBPB CEBPD CEP152 CEP170 CEP290 CEP350 CEP43 CEP55 CEP72 CEP76 CEP78 CERS2 CETN2 CFL1 CFLAR CFTR CHCHD3 CHD4 CHD5 CHEK2 CHORDC1 CHRDL2 CHUK CIITA CISH CIT CITED2 CITED4 CKAP5 CLOCK CLP1 CLTC CNOT1 CNOT3 COL1A1 COL3A1 COL5A1 COP1 COPA COPS2 COPS3 COPS4 COPS5 COPS6 COPS8 CORO1C CPNE1 CPNE2 CPNE4 CPSF6 CREB1 CREB3L4 CREBBP CREM CRK CRKL CRNKL1 CRY1 CRY2 CRYAB CSDE1 CSF1R CSK CSNK1A1 CSNK1E CSNK2A1 CSNK2A2 CTBP1 CTBP2 CTCF CTNNA1 CTNNB1 CTNND1 CTR9 CTTN CUBN CUL1 CUL2 CUL3 CUL4A CUL5 CUL7 CYLD DAB1 DAB2 DAG1 DAP3 DARS1 DAXX DBP DCAF7 DCC DCTN1 DCTN2 DCTN3 DCTN4 DCTN5 DCTN6 DCX DDB1 DDX1 DDX17 DDX20 DDX21 DDX39B DDX4 DDX41 DDX5 DDX60 DGKZ DHX15 DHX9 DKK1 DLG1 DLG3 DLG4 DLL1 DLX1 DLX5 DMAP1 DMD DMRT2 DMRTC2 DNAJA1 DNAJA2 DNAJA3 DNAJB6 DNM1 DNM1L DNM2 DNMT1 DNMT3A DNMT3B DNMT3L DOCK2 DOK1 DOK2 DPF2 DPYSL2 DSN1 DSP DTL DVL1 DVL2 DVL3 DYNC1H1 DYNC1I1 DYNC1I2 DYNC1LI1 DYNLL1 E2F1 E2F4 E2F6 EDC4 EED EEF1A1 EEF1A2 EEF1B2 EEF1D EEF1G EEF2 EFTUD2 EGFR EGR1 EGR2 EHMT1 EHMT2 EIF2A EIF2S1 EIF2S2 EIF3A EIF3B EIF3C EIF3E EIF3G EIF3I EIF3L EIF4A1 EIF4A2 EIF4E EIF4ENIF1 ELOB ELOC EMX1 ENAH ENO1 EP300 EP400 EPAS1 EPC1 EPRS1 EPS15 EPS15L1 EPS8 ERBB2 ERCC3 ERCC6L ERCC8 ERH ESR1 ESRRA ESRRB ETS2 ETV6 EWSR1 EYA1 EZH1 EZH2 FADD FANCC FANCD2 FANCL FAS FASN FBXO2 FBXO3 FBXO32 FBXO5 FBXW7 FCHO2 FHL2 FLNA FLNB FLNC FLOT1 FLT1 FMN1 FOLR1 FOS FOXH1 FOXP1 FOXP3 FRS2 FUS FYN FZR1 GAB1 GAB2 GABRA1 GADD45A GADD45B GAPDH GATA1 GATA3 GATA4 GATA6 GATAD2A GATAD2B GCN1 GFAP GFI1B GHR GIT1 GJA1 GLI1 GLI2 GLI3 GMEB1 GMEB2 GMNN GNAI1 GNAI2 GNAI3 GNAO1 GNAS GNB1 GNB2 GNL3 GORASP1 GPBP1 GPS1 GRAP2 GRB10 GRB2 GRIA1 GRIA2 GRIN1 GRIN2A GRIN2B GRIN2C GRIP1 GRK2 GRM1 GSC GSK3A GSK3B GSN GTF2A1 GTF2A1L GTF2B GTF2E1 GTF2E2 GTF3C1 GTF3C6 GTPBP4 GZMB H1-1 H1-2 H1-4 H1-5 H2AC20 H2AC21 H2AC25 H2AX H3-3A H3-4 H3C7 H4C16 HADHA HAND1 HAND2 HAUS1 HAUS2 HAUS3 HAUS4 HAUS6 HAUS7 HAUS8 HCFC1 HCK HDAC1 HDAC10 HDAC2 HDAC3 HDAC4 HDAC5 HDAC6 HDAC7 HDAC9 HELLS HES1 HESX1 HGS HHEX HIF1A HIPK2 HIRA HMGA1 HMGA2 HNF1A HNF1B HNF4G HNRNPA0 HNRNPA1 HNRNPA2B1 HNRNPAB HNRNPD HNRNPF HNRNPH1 HNRNPH2 HNRNPK HNRNPM HNRNPU HNRNPUL1 HOMER1 HOMER2 HOMER3 HOXA1 HOXA10 HOXA11 HOXA2 HOXA6 HOXA9 HOXB8 HOXC12 HOXC4 HOXD10 HOXD12 HOXD13 HSD17B12 HSP90AA1 HSP90AB1 HSP90B1 HSPA1B HSPA2 HSPA4 HSPA5 HSPA8 HSPA9 HSPB1 HSPD1 HSPH1 HTRA2 HTT HUWE1 HYOU1 IARS1 ID1 ID2 ID3 IFRD1 IFT20 IFT88 IGBP1 IGF1R IGFBP7 IGHMBP2 IKBIP IKBKB IKBKG IKZF1 IL6ST ILF3 ILK INCENP INHBA INPP5D INPPL1 INSR INVS IQCB1 IQGAP1 IRAK1 IRF1 IRF7 IRF8 IRF9 IRS1 ISL2 ITCH ITGB1 ITGB1BP2 ITK ITPR1 ITSN1 ITSN2 JADE1 JAK1 JAK2 JAK3 JARID2 JDP2 JUN JUNB JUND JUP KAT2A KAT2B KAT5 KAT8 KATNB1 KDM1A KDM2B KDM4B KDM4C KDR KEAP1 KHDRBS1 KIF1C KIF23 KIF4A KIF5A KIF5B KIT KL KLC1 KLF4 KMT2A KNL1 KPNA1 KPNA2 KPNA3 KPNA4 KPNA6 KPNB1 KRT1 KRT10 KRT14 KRT16 KRT2 KRT5 KRT6A KRT73 KRT76 KRT77 KRT8 KRT9 KSR1 L3MBTL2 LAMA1 LAMB1 LAMC1 LASP1 LBR LCK LDB1 LDB2 LDB3 LDHA LEF1 LEO1 LGALS3 LGALS3BP LHX2 LHX9 LIMS1 LIN54 LIN7C LIPC LMNA LMNB1 LMO3 LMX1B LPXN LRP1 LRP5 LRP6 LRRC41 LRRK2 LUC7L LUC7L2 LUC7L3 LYN MAD1L1 MAD2L1 MAD2L2 MAEL MAFB MAFK MAGED1 MAML1 MAP1LC3A MAP2K1 MAP2K2 MAP2K3 MAP2K4 MAP2K7 MAP3K1 MAP3K2 MAP3K5 MAP3K7 MAPK1 MAPK13 MAPK14 MAPK3 MAPK8 MAPK8IP3 MAPK9 MAPKAPK2 MAPT MARCKS MARK2 MARK3 MATR3 MAU2 MAVS MAX MBD2 MBD3 MBP MCL1 MCM5 MCM6 MDC1 MDM2 MDM4 MECP2 MED1 MED16 MED21 MEF2C MEIS1 MEIS2 MELK MEN1 METAP2 MIB1 MIB2 MICAL3 MIS12 MITF MIXL1 MKI67 MKS1 MLLT3 MLST8 MLXIPL MMS19 MORF4L1 MOV10 MPRIP MRPL11 MRPL12 MRPL15 MRPL22 MRPL23 MRPL28 MRPL41 MRPL43 MRPL47 MRPL49 MRPL58 MRPS21 MRPS22 MRPS26 MRPS27 MRPS7 MRPS9 MSH6 MSX1 MTA1 MTA2 MTA3 MTDH MTF2 MTOR MXI1 MYB MYBBP1A MYBL2 MYC MYCN MYD88 MYH10 MYH9 MYO1E MYO1F MYO5A MYO6 MYO7A MYOCD MYOD1 MYOG MZF1 MZT1 NAA10 NACA NACC1 NANOG NAP1L2 NARS1 NBN NBR1 NCK1 NCK2 NCOA1 NCOA2 NCOA3 NCOA6 NCOR1 NCOR2 NCSTN NDC80 NDE1 NDEL1 NDFIP1 NDN NEDD1 NEDD4 NEDD4L NEDD8 NEFL NEK2 NEK9 NEURL2 NEUROD1 NEUROG2 NF1 NFATC1 NFE2 NFE2L2 NFKB1 NFKB2 NFKBIA NFKBIZ NGFR NGLY1 NHERF1 NIFK NKX2-1 NKX2-2 NKX2-5 NONO NOP2 NOP56 NOS1 NOTCH1 NOTCH4 NPHP1 NPHP3 NPHP4 NPHS1 NPM1 NR0B1 NR0B2 NR1H3 NR1H4 NR1I2 NR1I3 NR3C1 NR3C2 NR5A1 NR5A2 NR6A1 NRBP1 NRIP1 NRP1 NSD1 NSD2 NSF NSL1 NSUN2 NTRK1 NTRK2 NUB1 NUCB1 NUCLEOLIN NUDC NUF2 NUMA1 NUMB NUP107 NUP188 NUP214 NUP62 NUP88 NUP93 NUP98 NXF1 NXF2 NXT1 OAS3 OASL OCLN OGT OLIG1 OLIG2 ORC1 ORC2 OTX2 PABPC1 PABPC4 PABPC5 PAFAH1B1 PAK1 PARD3 PARD6A PARK7 PARP1 PATJ PAWR PAX3 PAX6 PBRM1 PBX1 PBX2 PBX3 PBX4 PCBD1 PCBP1 PCGF1 PCGF2 PCGF6 PCM1 PCMT1 PCNA PCP2 PDCD6IP PDIA6 PDLIM7 PDS5A PDS5B PDX1 PER1 PER2 PER3 PEX6 PFN1 PFN2 PGK1 PGR PHB2 PHC1 PHC2 PHC3 PHF20 PHGDH PIAS1 PIAS2 PIAS3 PIAS4 PIK3CA PIK3R1 PIK3R2 PIN1 PKD1 PKD2 PKM PKNOX1 PKNOX2 PLA2G4A PLCB1 PLCG1 PLEC PLEKHB1 PLK1 PLK4 PLRG1 PLS3 PML POC1B POGZ POLK POLR1A POLR1B POLR2A POLR2B POLR2I PORCN POU2F1 POU5F1 PPARA PPARD PPARG PPARGC1A PPFIA2 PPIA PPL PPP1CA PPP1CB PPP1CC PPP1R10 PPP1R12A PPP1R9B PPP2CA PPP2CB PPP2R1A PPP2R2D PPP2R5A PPP3CA PPP5C PRDM16 PRDX1 PRKAA1 PRKACA PRKACB PRKAR2B PRKCA PRKCB PRKCD PRKCE PRKCSH PRKCZ PRKDC PRKN PRMT1 PRMT5 PRNP PRPF19 PRPF40A PRPF8 PSEN1 PSEN2 PSMA1 PSMA2 PSMC1 PSMC2 PSMC3 PSMC4 PSMC5 PSMD1 PSMD14 PSMD2 PSMD3 PSMD4 PTCD3 PTEN PTGES3 PTGS2 PTK2 PTK2B PTPN11 PTPN6 PTPRQ PURA PXN PYGO1 RAB33B RAB38 RAB3A RAB3B RAB5C RAB6B RAC1 RAC2 RACGAP1 RACK1 RAD18 RAD21 RAD23B RAD50 RAF1 RAG1 RAI14 RAN RANBP2 RANGAP1 RAPGEF1 RARA RARS1 RASA1 RASD2 RASSF1 RAVER1 RB1 RBBP4 RBBP5 RBBP7 RBCK1 RBL1 RBL2 RBM39 RBMX RBPJ RBX1 RCN1 RCN2 RCOR2 RDX RECQL4 REL RELA REST RETREG2 REV1 RFC1 RFXANK RHEB RHEBL1 RHOA RHOBTB1 RHOD RIF1 RIGI RIMS2 RIN1 RING1 RIPK1 RIPK2 RMI1 RNF11 RNF111 RNF115 RNF123 RNF14 RNF19A RNF2 RNF31 RNF41 RNF7 RNH1 RNPS1 ROBO1 ROCK1 ROCK2 ROR2 RORB RPA1 RPA2 RPGRIP1L RPL10 RPL10A RPL11 RPL12 RPL14 RPL18 RPL18A RPL19 RPL21 RPL22 RPL23 RPL24 RPL27 RPL27A RPL28 RPL3 RPL32 RPL34 RPL35 RPL36A RPL36AL RPL37A RPL38 RPL4 RPL5 RPL6 RPL7 RPL7A RPL8 RPLP0 RPLP1 RPLP2 RPS11 RPS14 RPS17 RPS2 RPS23 RPS24 RPS25 RPS26 RPS27 RPS27A RPS27L RPS3 RPS3A RPS5 RPS6 RPS6KA3 RPS6KA5 RPS6KB1 RPS7 RPS9 RPTOR RRAS2 RRBP1 RRN3 RRP12 RRP1B RSL1D1 RSRC1 RTN4 RUNX1 RUNX1T1 RUNX2 RUVBL1 RUVBL2 RXRA RXRG RYBP RYK RYR2 SALL1 SALL4 SAP130 SAP18 SASS6 SATB2 SCMH1 SEC61A1 SENP2 SERBP1 SERTAD1 SERTAD2 SET SETDB1 SF1 SF3A1 SF3B1 SF3B2 SFPQ SFRP1 SFRP2 SGCA SGCB SGCD SGO2 SGPL1 SH2B2 SH3GL2 SH3KBP1 SHARPIN SHC1 SHCBP1 SHH SHOC2 SHPRH SIAH1 SIAH2 SIN3A SIN3B SIRT1 SIRT2 SIX1 SKIC8 SKIL SKOR1 SKP1 SKP2 SLC11A1 SLC1A2 SLC25A12 SLC25A3 SLC25A31 SLC25A5 SLC2A4 SLC34A1 SMAD1 SMAD2 SMAD3 SMAD4 SMAD5 SMAD6 SMAD7 SMAD9 SMARCA2 SMARCA4 SMARCA5 SMARCB1 SMARCC1 SMARCC2 SMARCD1 SMARCD3 SMARCE1 SMC1A SMC3 SMC6 SMN1 SMURF1 SMURF2 SMYD1 SNAI1 SNAP23 SNAP25 SNCA SND1 SNRPB SNRPD1 SNRPD2 SNRPD3 SNRPE SNU13 SNW1 SOCS1 SOCS2 SOCS3 SOCS6 SOD1 SORBS1 SORBS2 SOS1 SOX10 SOX2 SOX6 SOX8 SOX9 SP1 SP3 SP7 SPAG5 SPAG9 SPATA24 SPC24 SPECC1 SPI1 SPRY1 SPRY2 SPRY4 SQSTM1 SRC SRF SRP19 SRP68 SRP72 SRRM1 SRSF1 SRSF2 SRSF3 SRSF6 SRY SS18 SSB SSBP1 SSBP2 SSBP3 SSBP4 STAG2 STAM2 STAT1 STAT3 STAT5A STAT5B STIP1 STK11 STK38 STRAP STUB1 STX1A STX3 STX4 STX6 STX7 STX8 STXBP1 SUDS3 SUFU SUMO1 SUMO2 SUMO3 SUN1 SUPT5H SUPT6H SUZ12 SYK SYN1 SYN2 SYNCRIP SYNGAP1 SYNJ1 SYP SYVN1 TAB2 TADA3 TAF1B TAL1 TARDBP TAX1BP1 TBK1 TBP TBX1 TBX21 TCERG1 TCF12 TCF3 TCF4 TCF7L1 TCP1 TEK TET1 TET2 TFAP2A TFCP2L1 TFDP1 TFDP2 TGFBR1 TGIF1 THRA THRAP3 THRB TIMELESS TIPIN TJP1 TLE1 TLE4 TLE5 TLE6 TLN1 TLR4 TLX3 TMOD3 TMSB4X TNF TNFAIP3 TNFRSF1A TNK2 TOP2A TOP3A TOX3 TP53 TPI1 TPM1 TPR TRAF1 TRAF2 TRAF3 TRAF3IP2 TRAF4 TRAF5 TRAF6 TRIM24 TRIM25 TRIM27 TRIM28 TRIM32 TRIM33 TRIM35 TRIM63 TRIM69 TRIM71 TRPC4 TRPS1 TRRAP TSC1 TSC22D3 TSG101 TSNAX TTN TUBA1A TUBA1B TUBA4A TUBB TUBB2B TUBB3 TUBB4B TUBG1 TUBGCP2 TUBGCP3 TWIST1 TYR UBA1 UBA2 UBB UBC UBE2C UBE2D1 UBE2D3 UBE2E3 UBE2I UBE2L3 UBE2N UBE4B UBP1 UBQLN1 UBTF UCHL1 UFD1 UHMK1 UHRF1 UIMC1 USF1 USH1C USP14 USP2 USP8 USP9X UTRN VAMP2 VANGL2 VAV1 VAX2 VCL VCP VDAC1 VDAC2 VDAC3 VDR VEZF1 VHL VIM VPS11 VPS16 VPS18 VPS35 WAPL WAS WDR1 WDR18 WDR5 WNT1 WNT3A WNT5A WNT7B WSB1 WWP2 WWTR1 XAB2 XIAP XPO1 XRCC5 XRCC6 YAP1 YBX1 YBX2 YBX3 YES1 YWHAB YWHAE YWHAG YWHAH YWHAQ YWHAZ YY1 ZAP70 ZBTB11 ZBTB16 ZBTB33 ZBTB7C ZC3HAV1 ZCCHC8 ZDHHC6 ZFAND2A ZFP42 ZFPM1 ZMYM2 ZNF219 ZNF292 ZW10 ZWINT

Column: pone.0130743.s008.xls-Top_25-Unnamed_10
Genes (1585): ABCC4 ABCE1 ABCF2 ABL1 ACR ACSL6 ACTB ACTC1 ACTG1 ACTL6A ACTN1 ACTN2 ACTN4 ACTR10 ACTR1A ACTR1B ACVR1 ADAMTS1 ADCY5 ADD1 ADRM1 AGAP2 AGO2 AGRN AHI1 AHNAK AIFM1 AKAP12 AKAP8 AKT1 ALB ALDH18A1 ALDOA ALX4 ALYREF AMBRA1 ANAPC1 ANAPC10 ANAPC13 ANAPC16 ANAPC2 ANAPC4 ANAPC5 ANAPC7 ANKMY2 ANP32B ANP32E ANXA2 AP1B1 AP2A1 AP2A2 AP2B1 AP2M1 AP3D1 APC APEX1 APH1A APH1B APP AR ARF3 ARHGAP1 ARHGAP32 ARHGDIA ARHGEF2 ARHGEF6 ARHGEF7 ARID1A ARID1B ASAP1 ASCL1 ASH2L ATAD3A ATF2 ATF3 ATF4 ATF7IP ATG16L1 ATM ATP1A1 ATP5F1A ATP5F1B ATP5F1C ATP6V1A ATP7A ATRX ATXN2 ATXN3 AURKA AURKB AXIN1 AXIN2 BACH1 BAG1 BAG3 BARX2 BAX BCAR1 BCL10 BCL2 BCL2L1 BCL2L11 BCL6 BCL7B BCLAF1 BCOR BCR BECN1 BICDL1 BICDL2 BID BIN1 BIRC2 BIRC3 BLOC1S3 BMAL1 BMI1 BMPR1B BMPR2 BPTF BRAP BRCA1 BRD7 BRD8 BTK BTRC BUB1 BUB1B BUD13 C1QBP CACYBP CALD1 CALM1 CALR CALU CAMK2A CAMK2B CAND2 CANX CAPZA1 CAPZA2 CAPZB CARM1 CASK CASP3 CASP7 CASP8 CAV1 CAV3 CBFB CBL CBLB CBX1 CBX2 CBX3 CBX4 CBX5 CBX7 CBX8 CCAR1 CCDC15 CCNA1 CCNA2 CCNB1 CCNB1IP1 CCND1 CCND2 CCND3 CCNE1 CCNG1 CCT2 CCT3 CCT4 CCT5 CCT6A CCT7 CCT8 CD276 CD2AP CD3E CD40 CDC16 CDC20 CDC23 CDC26 CDC27 CDC37 CDC40 CDC42 CDC5L CDC6 CDC73 CDCA5 CDCA8 CDH1 CDH2 CDK1 CDK2 CDK4 CDK5 CDK6 CDK9 CDKN1A CDKN1B CDKN2A CDX1 CDX2 CEBPA CEBPB CEBPD CEP152 CEP170 CEP290 CEP350 CEP55 CEP72 CEP76 CEP78 CERS2 CFL1 CFLAR CFTR CHCHD3 CHD4 CHD5 CHORDC1 CHUK CIITA CISH CIT CITED2 CITED4 CKAP5 CLCN7 CLOCK CLTC CNOT1 CNOT3 COL1A1 COL3A1 COL5A1 COP1 COPA COPS2 COPS3 COPS4 COPS5 COPS6 COPS8 CORO1C CPNE1 CPNE2 CPNE4 CPSF6 CREB1 CREB3L4 CREBBP CREM CRHR2 CRK CRKL CRNKL1 CRX CRY1 CRY2 CRYAB CSDE1 CSF1R CSK CSNK1A1 CSNK1E CSNK2A1 CSNK2A2 CTBP1 CTBP2 CTCF CTNNA1 CTNNB1 CTNND1 CTR9 CTSA CTTN CUBN CUL1 CUL2 CUL3 CUL4A CUL5 CUL7 CYLD DAB1 DAB2 DAP3 DARS1 DAXX DBP DCAF7 DCHS1 DCTN1 DCTN2 DCTN3 DCTN4 DCTN5 DCTN6 DCX DDB1 DDX1 DDX17 DDX20 DDX21 DDX39B DDX41 DDX5 DGKZ DHX15 DHX9 DKK1 DLG1 DLG3 DLG4 DLL1 DLX1 DLX5 DMAP1 DMD DMRT2 DMRTC2 DNAJA1 DNAJA2 DNAJA3 DNAJB6 DNM1 DNM1L DNM2 DNMT1 DNMT3A DNMT3B DNMT3L DOCK2 DOK1 DOK2 DPF2 DPYSL2 DRD1 DSN1 DSP DTL DVL1 DVL2 DVL3 DYNC1H1 DYNC1I1 DYNC1I2 DYNC1LI1 DYNLL1 DYNLL2 E2F1 E2F4 E2F6 EAF2 EBF4 EDC4 EED EEF1A1 EEF1A2 EEF1B2 EEF1D EEF1G EEF2 EFTUD2 EGFR EGR1 EGR2 EHMT1 EHMT2 EIF2A EIF2S1 EIF2S2 EIF3A EIF3B EIF3C EIF3E EIF3G EIF3I EIF3L EIF4A1 EIF4A2 EIF4B EIF4E EIF4ENIF1 ELAVL1 ELOB ELOC EMX1 ENAH ENO1 EP300 EP400 EPAS1 EPC1 EPRS1 EPS15 EPS15L1 EPS8 ERBB2 ERCC3 ERCC8 ERH ESCO1 ESR1 ESRRA ESRRB ETS2 EWSR1 EYA1 EZH1 EZH2 FADD FANCA FANCD2 FANCG FAS FASN FBXO2 FBXO3 FBXO32 FBXO5 FBXW11 FBXW7 FCHO2 FHL2 FLNA FLNB FLNC FLOT1 FLT1 FMN1 FOLR1 FOS FOXH1 FOXP1 FOXP3 FUS FYN FZR1 G3BP1 GAB1 GAB2 GADD45A GADD45B GAPDH GATA1 GATA3 GATA4 GATA6 GATAD2A GATAD2B GCLC GCLM GFAP GFI1B GFRA1 GHR GHRH GINS1 GINS4 GIT1 GJA1 GLI1 GLI2 GLI3 GMEB1 GMEB2 GMNN GNAI1 GNAI2 GNAI3 GNAO1 GNAS GNB1 GNB2 GNB4 GNG12 GNG2 GNL3 GPS1 GRAP2 GRB10 GRB2 GRIA1 GRIA2 GRIN1 GRIN2A GRIN2B GRIN2C GRIP1 GRK2 GRM1 GRM5 GRM8 GSC GSK3A GSK3B GSN GTF2A1 GTF2A1L GTF2B GTF2E1 GTF2E2 GTF3C1 GTPBP4 GZMB H1-1 H1-2 H1-4 H1-5 H2AC20 H2AC21 H2AC25 H2AX H3-3A H3-4 H4C1 H4C14 H4C16 HADHA HAND1 HAND2 HAUS1 HAUS2 HAUS3 HAUS4 HAUS6 HAUS7 HAUS8 HCFC1 HCN1 HDAC1 HDAC10 HDAC2 HDAC3 HDAC4 HDAC5 HDAC6 HDAC7 HDAC9 HELLS HELT HES1 HGS HHEX HIF1A HIPK2 HIRA HMGA1 HMGA2 HNF1A HNF1B HNF4G HNRNPA0 HNRNPA1 HNRNPA2B1 HNRNPAB HNRNPD HNRNPF HNRNPH1 HNRNPH2 HNRNPK HNRNPM HNRNPU HNRNPUL1 HOMER1 HOMER2 HOMER3 HOXA1 HOXA10 HOXA11 HOXA2 HOXA6 HOXA9 HOXB8 HOXC12 HOXC4 HOXD10 HOXD12 HOXD13 HOXD3 HPS5 HSD17B12 HSP90AA1 HSP90AB1 HSP90B1 HSPA1B HSPA2 HSPA4 HSPA5 HSPA8 HSPA9 HSPB1 HSPD1 HSPH1 HTRA2 HTT HUWE1 HYOU1 IARS1 ID1 ID2 ID3 IFRD1 IFT140 IFT172 IGHMBP2 IKBKB IKBKG IKZF1 IL33R IL6ST ILF3 ILK INPP5D INPPL1 INSR INVS IQCB1 IQGAP1 IRAK1 IRF1 IRF7 IRF8 IRF9 IRS1 ISL2 ITCH ITGB1BP2 ITK ITPR1 ITSN1 ITSN2 IVNS1ABP JADE1 JAK1 JAK2 JAK3 JARID2 JDP2 JUN JUP KAT2A KAT2B KAT5 KAT8 KATNB1 KDM1A KDM2B KDM4B KDM4C KDM6B KDSR KEAP1 KHDRBS1 KIF1C KIF23 KIF4A KIF5A KIF5B KIF5C KIT KLC1 KLF4 KMT2A KNL1 KPNA1 KPNA2 KPNA3 KPNA4 KPNA6 KPNB1 KRT1 KRT10 KRT14 KRT15 KRT16 KRT17 KRT2 KRT5 KRT6A KRT73 KRT76 KRT77 KRT78 KRT8 KRT9 KSR1 L3MBTL2 LASP1 LBR LCK LDB1 LDB2 LDB3 LDHA LEF1 LEO1 LGALS3 LGALS3BP LHX2 LHX9 LIMS1 LIN7C LIPC LMNA LMNB1 LMO3 LMX1A LMX1B LPXN LRP1 LRP6 LRRC41 LRRK2 LTBR LUC7L LUC7L2 LUC7L3 LYN MAD1L1 MAD2L1 MAD2L2 MAFB MAFK MAML1 MAP1A MAP1LC3A MAP2K1 MAP2K2 MAP2K3 MAP2K4 MAP2K5 MAP2K7 MAP3K1 MAP3K2 MAP3K3 MAP3K5 MAP3K7 MAPK1 MAPK10 MAPK13 MAPK14 MAPK3 MAPK8 MAPK8IP3 MAPK9 MAPKAPK2 MAPT MARCKS MARK2 MARK3 MATR3 MAU2 MAVS MAX MBD2 MBD3 MBP MCL1 MCM5 MCM6 MDM2 MDM4 MECP2 MED1 MED16 MED21 MEF2C MEIS1 MEIS2 MELK MEN1 METAP2 MGA MGLL MIB1 MIB2 MICAL3 MIS12 MITF MIXL1 MKI67 MKS1 MLLT10 MLLT3 MLST8 MMS19 MORF4L1 MOV10 MPRIP MRPL11 MRPL12 MRPL15 MRPL22 MRPL23 MRPL28 MRPL41 MRPL43 MRPL47 MRPL49 MRPL58 MRPS21 MRPS22 MRPS26 MRPS27 MRPS7 MRPS9 MSH6 MSTN MSX1 MTA1 MTA2 MTA3 MTDH MTF2 MTMR7 MTMR9 MTOR MXI1 MYB MYBBP1A MYBL2 MYC MYCN MYD88 MYH10 MYH9 MYL12A MYO1E MYO1F MYO5A MYO6 MYOCD MYOD1 MYOG MZT1 NACA NACC1 NANOG NARS1 NBN NBR1 NCK1 NCK2 NCOA1 NCOA2 NCOA3 NCOA6 NCOR1 NCOR2 NCSTN NDC80 NDE1 NDEL1 NDFIP1 NDN NEDD1 NEDD4 NEDD4L NEFL NEK2 NEK9 NEU1 NEURL2 NEUROD1 NEUROG2 NF1 NFATC1 NFE2 NFE2L2 NFKB1 NFKB2 NFKBIA NGFR NGLY1 NIFK NKD2 NKX2-1 NKX2-2 NKX2-5 NMD3 NODAL NONO NOP2 NOP56 NOS1 NOTCH1 NOTCH4 NPHP1 NPHP3 NPHP4 NPM1 NPPC NPR2 NR0B1 NR0B2 NR1D1 NR1H3 NR1H4 NR1I2 NR1I3 NR3C1 NR3C2 NR5A1 NR5A2 NRBP1 NRIP1 NRTN NSD1 NSD2 NSF NSL1 NSUN2 NTRK1 NTRK2 NUB1 NUCB1 NUCLEOLIN NUDC NUF2 NUMA1 NUMB NUP107 NUP188 NUP214 NUP62 NUP88 NUP93 NUP98 NXF1 OAS3 OASL OCLN OGT OLIG2 ORC1 ORC2 OSTM1 OTX2 P2RX4 PABPC1 PABPC4 PABPC5 PAFAH1B1 PAK1 PAPSS1 PAPSS2 PARD6A PARK7 PARP1 PATJ PAWR PAX3 PAX6 PBRM1 PBX1 PBX2 PBX3 PBX4 PCBD1 PCBP1 PCBP2 PCGF1 PCGF2 PCGF6 PCM1 PCMT1 PCNA PCP2 PCYT1A PDCD1 PDCD6IP PDIA6 PDLIM7 PDS5A PDS5B PER1 PER2 PER3 PEX6 PFN1 PFN2 PGK1 PGR PHB2 PHC1 PHC2 PHC3 PHF20 PHGDH PHYH PIAS1 PIAS2 PIAS3 PIAS4 PIGF PIK3CA PIK3R1 PIK3R2 PIN1 PKD2 PKM PKNOX1 PKNOX2 PLA2G4A PLCB1 PLCG1 PLEC PLEKHB1 PLK1 PLK4 PLRG1 PLS3 PML POC1B POGZ POLK POLR1A POLR1B POLR2A POLR2B POLR2I PORCN POU2F1 POU5F1 PPARA PPARD PPARG PPARGC1A PPIA PPM1A PPP1CA PPP1CB PPP1CC PPP1R10 PPP1R12A PPP1R9B PPP2CA PPP2CB PPP2R1A PPP2R2D PPP2R5A PPP3CA PPP4C PPP4R1 PPP5C PRDM16 PRDX1 PRKAA1 PRKACA PRKACB PRKAR2B PRKCA PRKCB PRKCD PRKCE PRKCZ PRKDC PRKN PRMT1 PRMT5 PRNP PRPF19 PRPF8 PSEN1 PSEN2 PSMA1 PSMA2 PSMC1 PSMC2 PSMC3 PSMC4 PSMC5 PSMD1 PSMD14 PSMD2 PSMD4 PSME3 PTCD3 PTEN PTGES3 PTGS2 PTK2 PTK2B PTPN11 PTPN6 PTPRQ PURA PXN PYGO1 RAB33B RAB38 RAB3A RAB3B RAB6B RAC1 RAC2 RACGAP1 RACK1 RAD21 RAD23B RAD50 RAF1 RAG1 RAG2 RAI14 RAN RANBP2 RANGAP1 RAP2A RAPGEF1 RARA RARS1 RASA1 RASD2 RASSF1 RAVER1 RB1 RBBP4 RBBP5 RBBP7 RBCK1 RBL1 RBL2 RBM39 RBMX RBPJ RBX1 RCN1 RCN2 RCOR2 RDX RECQL4 REL RELA REST REV1 RFC1 RFXANK RGS14 RHEB RHEBL1 RHOA RHOBTB1 RHOD RHOJ RIF1 RIN1 RING1 RIPK1 RIPK2 RNF11 RNF111 RNF115 RNF123 RNF14 RNF19A RNF2 RNF31 RNF41 RNF7 RNH1 RNPS1 ROCK1 ROCK2 RORB RPA1 RPA2 RPGR RPGRIP1L RPL10 RPL10A RPL11 RPL12 RPL14 RPL18 RPL18A RPL19 RPL21 RPL22 RPL23 RPL24 RPL27 RPL27A RPL28 RPL3 RPL32 RPL34 RPL35 RPL36A RPL36AL RPL37A RPL38 RPL4 RPL5 RPL6 RPL7 RPL7A RPL8 RPLP0 RPLP1 RPLP2 RPS11 RPS14 RPS17 RPS2 RPS23 RPS24 RPS25 RPS26 RPS27 RPS27A RPS27L RPS3 RPS3A RPS5 RPS6 RPS6KA3 RPS6KB1 RPS7 RPS9 RPTOR RRAS2 RRBP1 RRP12 RRP1B RSL1D1 RSRC1 RTN4 RUFY3 RUNX1 RUNX2 RUVBL1 RUVBL2 RXRA RXRG RYBP RYK SALL1 SALL4 SAP130 SAP18 SASS6 SATB2 SCMH1 SEC61A1 SENP2 SERBP1 SERTAD1 SERTAD2 SET SETDB1 SF1 SF3A1 SF3B1 SF3B2 SFN SFPQ SFR1 SFRP2 SGO2 SGPL1 SH2B2 SH3GL2 SH3KBP1 SHARPIN SHC1 SHCBP1 SHH SHOC2 SIAH2 SIN3A SIN3B SIRT1 SIRT2 SIX1 SKIC8 SKIL SKP1 SKP2 SLC11A1 SLC1A2 SLC25A12 SLC25A3 SLC25A31 SLC25A5 SLC2A4 SLC3A1 SLC3A2 SMAD1 SMAD2 SMAD3 SMAD4 SMAD5 SMAD6 SMAD7 SMAD9 SMARCA2 SMARCA4 SMARCA5 SMARCB1 SMARCC1 SMARCC2 SMARCD1 SMARCD3 SMARCE1 SMC1A SMC3 SMN1 SMURF1 SMURF2 SMYD1 SNAP23 SNAP25 SNCA SND1 SNRPB SNRPD1 SNRPD2 SNRPD3 SNRPE SNU13 SNW1 SNX27 SOCS1 SOCS2 SOCS3 SOCS6 SOD1 SORBS1 SORBS2 SOS1 SOX10 SOX2 SOX8 SOX9 SP1 SP3 SP7 SPAG16 SPAG5 SPAG9 SPATA24 SPC24 SPECC1 SPI1 SPRY1 SPRY2 SPRY4 SQSTM1 SRC SREBF1 SRF SRP19 SRP68 SRP72 SRRM1 SRSF1 SRSF2 SRSF3 SRSF6 SRY SS18 SSB SSBP1 SSBP2 SSBP3 SSBP4 STAG2 STAM2 STAT1 STAT3 STAT5A STAT5B STIP1 STK11 STK38 STOM STRAP STUB1 STX1A STX7 STX8 STXBP1 STYX SUDS3 SUFU SUMF1 SUMF2 SUMO1 SUMO2 SUMO3 SUPT5H SUZ12 SYK SYN1 SYN2 SYNCRIP SYNJ1 SYP SYVN1 TAB2 TAF15 TAL1 TARDBP TAX1BP1 TBK1 TBP TBX21 TCEA1 TCERG1 TCF12 TCF3 TCF4 TCF7L1 TCP1 TET1 TET2 TFAP2A TFCP2L1 TFDP1 TFDP2 TGFB1I1 TGFBR1 TGIF1 TGM1 THRA THRAP3 THRB TICAM1 TIMELESS TIPIN TJP1 TLE1 TLE4 TLE5 TLE6 TLN1 TLR4 TLX3 TMOD3 TMPO TMPRSS11E TMSB4X TNF TNFAIP3 TNFRSF11A TNFRSF19 TNFRSF1A TNK2 TNNI3 TOP2A TOX3 TP53 TPI1 TPM1 TPR TRAF1 TRAF2 TRAF3 TRAF3IP2 TRAF5 TRAF6 TRIM24 TRIM25 TRIM27 TRIM28 TRIM32 TRIM33 TRIM35 TRIM63 TRIM69 TRIM71 TRPS1 TRRAP TSC1 TSC22D3 TSG101 TTK TUBA1A TUBA1B TUBA4A TUBB TUBB2B TUBB3 TUBB4A TUBB4B TUBG1 TUBGCP2 TUBGCP3 TWIST1 TYR UBA1 UBA2 UBA52 UBB UBC UBE2C UBE2D1 UBE2D3 UBE2I UBE2L3 UBE2N UBE4B UBP1 UBQLN1 UBTF UCHL1 UFD1 UHMK1 UHRF1 USF1 USP2 USP8 USP9X VAMP2 VAV1 VAX2 VCL VCP VDAC1 VDAC2 VDAC3 VDR VEZF1 VHL VIM VPS11 VPS16 VPS18 WAPL WAS WDR1 WDR18 WDR5 WIZ WNT1 WNT2 WNT3A WNT5A WSB1 WWP2 WWTR1 XAB2 XIAP XPO1 XRCC5 XRCC6 YAP1 YBX1 YBX2 YBX3 YES1 YWHAB YWHAE YWHAG YWHAH YWHAQ YWHAZ YY1 ZAP70 ZBTB11 ZBTB16 ZBTB33 ZBTB7C ZBTB9 ZC3HAV1 ZCCHC8 ZDHHC6 ZFAND2A ZFP42 ZFPM1 ZMYM2 ZNF106 ZNF219 ZNF292 ZP2 ZWINT
